Source: Rummagene, which extracts columns of genes from supplementary tables. Genes are given as human symbols even where the study used another organism, and not in the table's order.

Genes (6): C3, C5, C7, C9, MAB21L3, SUPT20H
Column: ao4c03596_si_001.pdf-1-C1

Genes (6): ACKR2, C12orf57, C4A, C6, DIO2, UBA7
Column: ao4c03596_si_001.pdf-1-C2

Genes (10): C2, C3, C4A, C5, C6, C7, ENPP3, NDUFA2, NDUFA5, NDUFA6
Column: ao4c03596_si_001.pdf-3-B7

Genes (11): C12orf57, C2, C3, C4A, C5, C6, C7, C9, NDUFA5, NDUFA6, SUPT20H
Column: ao4c03596_si_001.pdf-4-NO_1

Paper: PMC11209693
